Paper: PMC6131244 (part 2 of 2)
Gene lists read by software from the paper's tables and supplementary files (Rummagene). Names were converted to human gene symbols, whatever the organism studied; row order is not kept.

Column: 41467_2018_6132_MOESM5_ESM.xlsx-tumor_RNAseq-SYSCOL_RNAseq_ENSG
Caption: FDR < 10%, Table 1, Supplementary Figure 4, Supplementary Table 2 and Supplementary Data **3**  Supplementary Data 3
Genes (704): ABCB1, ABCB4, ABHD17A, ABR, ACD, ACOT7, ACSL4, ACTN1, ACTR3B, ACVR2A, ADA, ADAM22, ADAMTSL5, ADARB2, ADAT3, ADGRD2, ADGRF1, ADGRF5, ADIRF, ADPRHL1, ADSS1, AGPAT2, AGPAT4, AGR2, AGR3, AHR, AIMP1, AIRE, AKT1, ALDOC, ALG13, ALS2CL, ALYREF, AMDHD1, AMMECR1, AMN, ANAPC11, ANK3, ANKDD1A, ANKMY2, ANKRD37, ANTKMT, APC, APOLD1, APRT, ARAP1, ARHGAP8, ARHGDIA, ARHGEF38, ARL16, ARSI, ASPSCR1, ATAD1, ATG16L2, ATG4A, ATP11A, ATP6V0D1, ATP8B1, ATP8B3, BAG5, BCL7C, BHLHE40, BMPR1A, BPTF, BSG, BTBD2, BZW2, C11orf21, C16orf86, C17orf58, C1orf74, C2CD4C, CA11, CACNA1C, CACNA2D1, CAMK1G, CAMK2A, CAPN15, CAPN6, CARMIL2, CARS1, CCDC12, CCDC137, CCDC188, CCDC38, CCDC57, CCDC7, CCDC78, CCL24, CCN5, CCND2, CCSER1, CD7, CD74, CDC34, CDC42BPB, CDK1, CDK12, CDKAL1, CDKN2B, CDT1, CDX1, CEBPA, CEBPG, CENPX, CEP83, CETN2, CFAP119, CFAP410, CFAP97, CH25H, CHD2, CHRDL1, CHTF18, CIAO3, CILP, CKB, CLDN2, CLEC14A, CLIC4, CLPX, COA8, COL4A5, COL6A2, COLEC12, CRADD, CRIPTO, CRYL1, CSF1R, CSF3, CSNK1D, CSNK1G2, CSPG4, CSTF2T, CTCF, CTF1, CTU2, CUEDC1, CUL4A, CXXC1, CYBC1, CYP39A1, CYP4V2, CYTH2, DBF4, DBP, DCTPP1, DCUN1D2, DCXR, DDX47, DENND5B, DEPP1, DGCR6, DGCR6L, DGCR8, DIP2C, DIPK1B, DMRT2, DMTN, DNAH2, DNAL1, DOC2B, DOCK2, DUS1L, DYNLL2, EFNB3, EGFL7, EHD4, EIF5, ELAC1, ENKD1, ENOSF1, ENPP6, ERBB2, ERFE, ERICH6B, ESD, ESPN, ETFRF1, EXOC3L4, F10, F7, FAAP100, FAM149A, FAM174B, FAM217B, FAM229B, FAM53A, FASN, FBRS, FBXL16, FCHSD2, FECH, FGD6, FGF23, FGFR1, FGFR3, FHIP2B, FHIT, FNDC11, FOXA1, FOXC1, FOXK2, FOXP2, FPGT, FRMPD3, FSCN2, FSTL3, FUT2, FYN, G0S2, GALNS, GAS6, GEMIN4, GFOD2, GGACT, GJB2, GLOD4, GMDS, GMEB2, GPALPP1, GPATCH1, GPR153, GPR85, GPRC5A, GPRC5D, GPS1, GRB7, GRK1, GRTP1, GSDMA, GSDMB, GSDMD, GSTCD, GTF2F2, GTF2IRD1, GTF2IRD2, GTF2IRD2B, GTPBP4, HAGHL, HCN2, HELZ2, HES2, HEXD, HGF, HGS, HIP1, HMGXB3, HNF4A, HR, HS1BP3, HSD11B1, HSD11B2, ICMT, ICOSLG, IDI1, IFIT1, IFIT2, IFIT3, IFIT5, IFT20, IFT88, IGF2, IKZF3, IL7R, ILKAP, IMMP2L, IMP3, INF2, INPP5E, INTS12, IRAG2, IRF6, ITGAL, ITGB1, ITPR1, IZUMO4, JMJD8, KCNK1, KCNK15, KCTD19, KDM6B, KLC1, KLF5, KLHL30, KLLN, KPNA2, KRAS, LAMA4, LAMB3, LAMP1, LARP4B, LCP1, LETM1, LETM2, LIAT1, LIPA, LMF1, LMTK3, LPIN2, LPP, LRCH1, LRP10, LRP2BP, LRP3, LRRC36, LRRC45, LRRIQ3, LSS, LUM, MACROD2, MADCAM1, MAFG, MAMSTR, MAN2C1, MAP3K21, MAP3K4, MARK3, MBD3, MBD5, MBNL1, MCF2L, MCRIP1, MCRIP2, ME2, MEP1A, METAP2, METRN, METTL26, MEX3C, MEX3D, MICALL2, MID2, MIDEAS, MIEN1, MIER2, MIPOL1, MISP, MKNK2, MKS1, MMEL1, MMP14, MMRN2, MOB3A, MORC4, MORN1, MRM3, MRO, MROH6, MRPL12, MRPL52, MRPS23, MSLN, MTFMT, MYC, MYL12A, MYL12B, MYOM1, MYT1L, NAA38, NAALADL2, NAPRT, NARF, NARS1, NBEAL2, NCF1, NCOR2, NDUFA12, NEIL1, NEK6, NHLRC4, NKD2, NOL11, NOL9, NOTCH1, NOTUM, NPLOC4, NPM2, NPNT, NR2C1, NRP1, NRXN2, NSD2, NSDHL, NTN4, NTPCR, NUFIP1, NUP62CL, NXN, NXT2, OGFOD3, ONECUT2, ONECUT3, ORC4, ORMDL3, OSBPL5, OXA1L, OXLD1, P4HB, PABPC1L, PAK3, PALM, PANK1, PANK4, PAPPA2, PAPSS2, PARD3, PARD6A, PARP16, PCCA, PCID2, PCLO, PCNX2, PCSK4, PCYT2, PDCD7, PDE2A, PDE4D, PDGFRB, PDLIM3, PEPD, PEX10, PFKL, PFKP, PGAP3, PHACTR3, PHKG2, PIBF1, PIEZO1, PIF1, PIGQ, PIGS, PITPNC1, PITRM1, PKIG, PLA2G4A, PLA2G4D, PLA2G4E, PLA2G4F, PLA2G7, PLCB1, PLCB4, PLCH2, PLCL1, PLEKHG5, PLEKHO2, PLXNC1, PNMA1, POLDIP2, POLRMT, POU5F1B, PPDPF, PPIF, PPP1R1B, PPP1R3D, PRKG1, PRKN, PRLR, PRND, PRNP, PRODH, PROZ, PRPS1, PRR14, PRR5, PRR5-ARHGAP8, PRXL2B, PSMB7, PSMD10, PSMD3, PTEN, PTGS2, PTK6, PTPN9, PTPRD, PTPRG, PUM2, PXDN, PYCR1, PYGM, RAB11FIP3, RAB40C, RAC3, RAD51B, RAMP1, RANBP1, RANBP10, RASA3, RASAL2, RASGRP2, RASL12, RASSF2, RASSF4, RBM23, RBM41, RBPMS2, RCAN2, REEP4, REEP6, REM2, RER1, RFLNB, RFNG, RGMA, RHBDL1, RHOB, RHOT2, RHPN2, RIPK2, RIPOR1, RNF126, RNF40, RNLS, RPH3AL, RPL18, RPS14, RPS6KA4, RPUSD1, RTEL1, RTN4R, RUBCNL, RUNDC3B, RUNX3, SACK1E, SAMTOR, SARM1, SATB2, SCAMP4, SCARB1, SCARF2, SCLY, SEC16A, SEC16B, SECTM1, SEMA3A, SEMA3D, SEPHS2, SEPTIN1, SERINC3, SERTAD4, SETD2, SF1, SHC2, SIN3A, SINHCAF, SIRT7, SIVA1, SKA1, SLBP, SLC12A7, SLC13A2, SLC16A12, SLC16A3, SLC22A11, SLC23A2, SLC25A27, SLC25A4, SLC25A40, SLC39A11, SLC46A1, SLC51B, SLC6A7, SLC7A7, SLC9D1, SLIT3, SMAD4, SMARCA2, SNCG, SNRPF, SNUPN, SNX25, SNX33, SOCS2, SORBS2, SOX4, SOX9, SPACA4, SPATC1L, SPDL1, SPEF2, SPG21, SPHK2, SRCAP, SRI, SRMS, SRP19, SRRM1, SRSF1, SSTR1, STARD10, STARD3, STEAP1, STEAP4, STMN3, STOX2, STUB1, SUCNR1, SULT2B1, SUMF1, SYCP2, SYT14, TACC1, TACC3, TANGO2, TBCK, TCAP, TCF3, TCF7L2, TCOF1, TDRD6, TEAD4, TECRL, TERT, TFDP1, TH, THADA, THOC1, TIGAR, TIMM22, TLCD3A, TLR3, TMCC3, TMEM129, TMEM164, TMEM168, TMEM18, TMEM255B, TMEM72, TMEM88, TMEM97, TMTC4, TNFAIP1, TNFAIP2, TNFRSF14, TNFRSF21, TNFRSF25, TNFRSF6B, TP53, TPGS1, TPO, TPPP3, TRAF3, TRAF3IP2, TRAF3IP3, TRAPPC11, TRIM73, TRMT2A, TRMT61A, TRPM2, TSC22D3, TSPAN13, TSPAN9, TTC6, TTPAL, TUBE1, TUBGCP3, TYMS, UBAP1L, UBE2F, UFSP2, UNC119, USP12, USP14, UTP25, VEZF1, VEZT, VMA12, VPS39, VPS53, VSIG1, VWA5A, WASF3, WDR24, WDR37, WDR88, WDR90, WFIKKN1, WRAP53, WWOX, YES1, YWHAB, ZC3H13, ZC3H3, ZCCHC24, ZDHHC1, ZDHHC8, ZFP36L1, ZFP36L2, ZIC2, ZMIZ1, ZMYM2, ZMYM5, ZNF185, ZNF22, ZNF275, ZNF48, ZNF629, ZNF688, ZNF689, ZNF74, ZNF764, ZNF768, ZNF771, ZNF785

Column: 41467_2018_6132_MOESM6_ESM.xlsx-CRISPRko-Gene
Caption: potential role in CRC cell proliferation. This was done by 33-day long pooled CRISPR/Cas9 knockout2**4**  Supplementary Data 4
Genes (970): AADAC, AADACL2, ABCB1, ABCB4, ABHD17A, ABR, ACD, ACOT7, ACSL4, ACTN1, ACTR3B, ACVR2A, ADA, ADAM22, ADAMTSL5, ADARB2, ADAT3, ADGRD2, ADGRF1, ADGRF5, ADIRF, ADPRHL1, ADSS1, AGPAT2, AGPAT4, AGR2, AGR3, AGRP, AGXT2, AHR, AIMP1, AIRE, AKT1, ALDOC, ALG13, ALS2CL, ALYREF, AMDHD1, AMMECR1, AMN, ANAPC11, ANK3, ANKDD1A, ANKMY2, ANKRD37, ANKRD66, ANTKMT, APBA1, APC, APOLD1, APRT, ARAP1, ARHGAP8, ARHGDIA, ARHGEF38, ARL16, ARSI, ASCL2, ASPSCR1, ASTN1, ATAD1, ATG16L2, ATG4A, ATP11A, ATP4B, ATP6V0D1, ATP6V1A, ATP8B1, ATP8B3, BAG5, BCL7C, BHLHA9, BHLHE40, BMPR1A, BPTF, BRINP2, BSG, BTBD2, BUB3, BZW2, C11orf21, C16orf86, C17orf58, C1orf74, C2CD4C, CA11, CACNA1C, CACNA2D1, CAMK1G, CAMK2A, CAPN15, CAPN6, CARMIL2, CARS1, CASTOR2, CBY2, CCDC110, CCDC12, CCDC137, CCDC38, CCDC57, CCDC7, CCDC78, CCER1, CCL24, CCL26, CCN5, CCN6, CCND2, CCSER1, CD7, CD74, CDC34, CDC42BPB, CDH26, CDK1, CDK12, CDKAL1, CDKN1C, CDKN2B, CDT1, CDX1, CEBPA, CEBPG, CEP83, CETN1, CETN2, CFAP119, CFAP410, CFAP96, CFAP97, CH25H, CHD2, CHODL, CHRDL1, CHST8, CHTF18, CIAO2B, CIAO3, CILP, CIMAP1D, CKB, CLDN2, CLEC14A, CLIC4, CLPX, CLUL1, COA8, COL4A5, COL4A6, COL6A2, COLEC12, CPB2, CPXM1, CRADD, CRIPTO, CRYL1, CSAG1, CSF1R, CSF3, CSMD1, CSNK1D, CSNK1G2, CSPG4, CSTF2T, CTCF, CTF1, CTU2, CUEDC1, CUL4A, CXXC1, CYBC1, CYP39A1, CYP4V2, CYTH2, DBF4, DBP, DCTPP1, DCUN1D2, DCX, DCXR, DDX42, DDX47, DENND5B, DEPP1, DGCR6, DGCR6L, DGCR8, DIP2C, DIPK1B, DMRT2, DMRTA1, DMTN, DNAAF6, DNAH2, DNAI7, DNAL1, DNMT3L, DOC2B, DOCK2, DPP6, DUS1L, DYNLL2, EEF1A2, EEF2, EFNB3, EGFL7, EHD4, EIF5, EIF6, ELAC1, ENKD1, ENOSF1, ENPP6, EPHA5, EPRS1, EPX, EPYC, ERBB2, ERFE, ERICH6B, ESD, ESPN, ESPNL, ETFRF1, EXOC3L4, F10, F11, F7, FAAP100, FAM149A, FAM174B, FAM217B, FAM229B, FAM53A, FASN, FBRS, FBXL16, FCHSD2, FECH, FGD6, FGF17, FGF22, FGF23, FGFR1, FGFR3, FHIP2B, FHIT, FNDC11, FOXA1, FOXC1, FOXI1, FOXK2, FOXN1, FOXP2, FPGT, FRMPD3, FSCN2, FSTL3, FTCD, FUT2, FYN, G0S2, GALNS, GALNT9, GART, GAS6, GCGR, GEMIN4, GFOD2, GGACT, GJA3, GJB2, GJB6, GLOD4, GMDS, GMEB2, GNG13, GNG5B, GPALPP1, GPATCH1, GPR12, GPR153, GPR85, GPRC5A, GPRC5D, GPS1, GRB7, GRK1, GRM3, GRTP1, GSDMA, GSDMB, GSDMD, GSTCD, GTF2F2, GTF2I, GTF2IRD1, GTF2IRD2, GTF2IRD2B, GTPBP4, GUCY2F, GZMM, HABP2, HAGHL, HAL, HCN2, HELT, HELZ2, HES2, HES3, HES5, HEXD, HGF, HGS, HIP1, HMGXB3, HNF4A, HR, HS1BP3, HSD11B1, HSD11B2, HTR2A, ICMT, ICOSLG, IDI1, IDI2, IFIT1, IFIT1B, IFIT2, IFIT3, IFIT5, IFT20, IFT88, IGF2, IKZF3, IL7R, ILKAP, IMMP2L, IMP3, INF2, INPP5E, INS, INS-IGF2, INSYN2B, INTS12, IRAG2, IRF6, ITGAL, ITGB1, ITPR1, IZUMO4, JMJD8, KBTBD13, KCNE5, KCNK1, KCNK15, KCNQ2, KCTD19, KCTD4, KDM6B, KERA, KLC1, KLF5, KLHL30, KLKB1, KLLN, KPNA2, KPNB1, KRAS, LAMA4, LAMB3, LAMP1, LARP4B, LCN10, LCN6, LCP1, LETM1, LETM2, LGI3, LHFPL1, LHX2, LIAT1, LIPA, LIPJ, LMF1, LMNTD1, LMTK3, LOC102724971, LPIN2, LPO, LPP, LRCH1, LRP10, LRP2BP, LRP3, LRRC36, LRRC3C, LRRC45, LRRC53, LRRC63, LRRIQ3, LSS, LUM, MACROD2, MADCAM1, MAFA, MAFG, MAGEA1, MAGEA12, MAGEA3, MAMSTR, MAN2C1, MAP3K21, MAP3K4, MAPK4, MARK3, MBD3, MBD5, MBNL1, MCF2L, MCRIP1, MCRIP2, ME2, MED11, MEP1A, METAP2, METRN, METTL26, MEX3C, MEX3D, MICALL2, MID2, MIDEAS, MIEN1, MIER2, MIPOL1, MISP, MKNK2, MKS1, MMEL1, MMP14, MMRN2, MOB3A, MORC4, MORN1, MRGPRG, MRM3, MRO, MROH6, MRPL12, MRPL52, MRPS23, MSLN, MTFMT, MUC8, MYADML2, MYC, MYL12A, MYL3, MYOM1, MYT1L, NAA38, NAALADL2, NAPRT, NARF, NARS1, NBEAL2, NCBP2L, NCF1, NCOR2, NDUFA12, NEIL1, NEK6, NEUROD2, NHLRC4, NKD2, NOL11, NOL9, NOP2, NOTCH1, NOTUM, NPB, NPLOC4, NPM2, NPNT, NR2C1, NR5A1, NRP1, NRXN2, NSD2, NSDHL, NTN4, NTN5, NTPCR, NUDT18, NUFIP1, NUP62CL, NXN, NXT2, OGFOD3, ONECUT2, ONECUT3, OR10A5, OR10A6, OR10A7, OR10D3, OR10G2, OR10H3, OR10J1, OR10S1, OR10Z1, OR11A1, OR11H1, OR12D2, OR13C4, OR13J1, OR1A1, OR1L1, OR1L6, OR1N2, OR1S1, OR1S2, OR2A12, OR2A14, OR2AG1, OR2AJ1, OR2AT4, OR2B2, OR2B6, OR2H1, OR2K2, OR2L2, OR2L3, OR2L5, OR2M2, OR2T3, OR2T34, OR2T6, OR2W1, OR2Z1, OR3A1, OR4A47, OR4C13, OR4C46, OR4D1, OR4D10, OR4D2, OR4F6, OR4K14, OR4K17, OR4K2, OR4P4, OR4Q3, OR4X2, OR51A2, OR51B6, OR51F1, OR51L1, OR52B4, OR52E4, OR52E6, OR52H1, OR52I2, OR52K1, OR52N2, OR5AC2, OR5AK2, OR5AP2, OR5D16, OR5D18, OR5H15, OR5M8, OR5P3, OR6B1, OR6C65, OR6C68, OR6C75, OR6M1, OR6Y1, OR7C1, OR7C2, OR7E24, OR7G3, OR8B8, OR8D1, OR8D2, OR8D4, OR8G5, OR8H3, OR8K1, OR9G1, OR9I1, ORC4, ORMDL3, OSBPL5, OSBPL8, OXA1L, OXLD1, P4HB, PABPC1L, PACRG, PAK3, PALM, PANK1, PANK4, PAPPA2, PAPSS2, PARD3, PARD6A, PARP16, PCCA, PCID2, PCLO, PCNX2, PCSK4, PCYT2, PDCD7, PDE2A, PDE4D, PDE6G, PDGFRB, PDLIM3, PEPD, PEX10, PFKL, PFKP, PGAP3, PHACTR3, PHF21B, PHKG2, PIBF1, PIEZO1, PIF1, PIGQ, PIGS, PITPNC1, PITRM1, PKIG, PLA2G4A, PLA2G4D, PLA2G4E, PLA2G4F, PLA2G7, PLCB1, PLCB4, PLCH2, PLCL1, PLEKHG5, PLEKHO2, PLK1, PLK4, PLK5, PLXNC1, PNMA1, PNMA3, PNMA5, PNMT, POLA2, POLDIP2, POLRMT, POM121C, POU5F1B, PPDPF, PPIF, PPP1R1B, PPP1R27, PPP1R3A, PPP1R3D, PRKG1, PRKN, PRLR, PRND, PRNP, PRODH, PROZ, PRPS1, PRR14, PRR35, PRR5, PRR5-ARHGAP8, PRSS50, PRSS57, PRTG, PRXL2B, PSMB7, PSMC2, PSMD10, PSMD3, PTEN, PTGS2, PTH1R, PTK6, PTPN9, PTPRD, PTPRG, PUM2, PXDN, PYCR1, PYGM, RAB11FIP3, RAB40C, RAC3, RAD51B, RAMP1, RANBP1, RANBP10, RASA3, RASAL2, RASGRP2, RASL12, RASSF2, RASSF4, RBFOX1, RBM23, RBM41, RBPMS2, RCAN2, RCC1L, REEP4, REEP6, REM2, RER1, RFC2, RFLNA, RFLNB, RFNG, RFPL4B, RGMA, RHBDL1, RHOB, RHOT2, RHPN2, RIMBP3, RIMS4, RIPK2, RIPOR1, RIPPLY1, RNF126, RNF40, RNLS, RPH3AL, RPL18, RPS14, RPS6KA4, RPUSD1, RTEL1, RTL4, RTL9, RTN4R, RUBCNL, RUNDC3B, RUNX3, SACK1E, SAMTOR, SARM1, SATB2, SCAMP4, SCARB1, SCARF2, SCLY, SEC16A, SEC16B, SECTM1, SEMA3A, SEMA3D, SEMA3E, SEPHS2, SEPTIN1, SERINC3, SERTAD4, SETD2, SF1, SF3B3, SFTPC, SHC2, SIAH3, SIN3A, SINHCAF, SIRT7, SIVA1, SKA1, SLBP, SLC12A7, SLC13A2, SLC16A12, SLC16A3, SLC22A11, SLC22A12, SLC23A2, SLC25A27, SLC25A4, SLC25A40, SLC39A11, SLC46A1, SLC51B, SLC6A18, SLC6A19, SLC6A7, SLC7A10, SLC7A7, SLC9D1, SLIT3, SMAD4, SMARCA2, SMIM30, SNCG, SNRPF, SNTG2, SNUPN, SNX25, SNX33, SOCS2, SORBS2, SOX4, SOX9, SPACA4, SPACA7, SPATC1L, SPDL1, SPEF2, SPG21, SPHK2, SPMAP2, SRCAP, SRI, SRMS, SRP19, SRRM1, SRSF1, SSTR1, ST8SIA3, STARD10, STARD3, STEAP1, STEAP4, STMN3, STOX2, STUB1, SUCNR1, SULT2B1, SUMF1, SYCP2, SYT14, TACC1, TACC3, TANGO2, TBCK, TCAP, TCF3, TCF7L2, TCOF1, TDRD6, TEAD4, TECRL, TERT, TEX13B, TEX19, TEX47, TFDP1, TGFBR2, TH, THADA, THOC1, TIGAR, TIMM22, TLCD3A, TLR3, TMCC3, TMEM129, TMEM164, TMEM168, TMEM18, TMEM255B, TMEM72, TMEM88, TMEM97, TMIE, TMPRSS15, TMTC4, TNFAIP1, TNFAIP2, TNFRSF14, TNFRSF21, TNFRSF25, TNFRSF6B, TNNI3K, TP53, TPGS1, TPO, TPPP3, TRAF3, TRAF3IP2, TRAF3IP3, TRAPPC11, TRMT2A, TRMT61A, TRPC5, TRPM2, TSC22D3, TSNAXIP1, TSPAN13, TSPAN32, TSPAN9, TTC27, TTC6, TTPAL, TUBE1, TUBGCP3, TYMS, UBAP1L, UBE2F, UBE3B, UFSP2, UNC119, UNCX, UQCR11, USP12, USP14, USP44, UTP25, UTS2R, VEZF1, VEZT, VMA12, VPS39, VPS53, VSIG1, VTN, VWA5A, WASF3, WDR24, WDR37, WDR43, WDR70, WDR88, WDR90, WFIKKN1, WRAP53, WWOX, XPO1, YARS1, YES1, YWHAB, ZC3H13, ZC3H3, ZCCHC24, ZDHHC1, ZDHHC8, ZFP36L1, ZFP36L2, ZIC2, ZMIZ1, ZMYM2, ZMYM5, ZNF185, ZNF22, ZNF275, ZNF48, ZNF629, ZNF688, ZNF689, ZNF74, ZNF747, ZNF764, ZNF768, ZNF771, ZNF785, ZNF804B, ZPBP2

Column: 41467_2018_6132_MOESM6_ESM.xlsx-CRISPRko-Ensembl_gene_id
Caption: potential role in CRC cell proliferation. This was done by 33-day long pooled CRISPR/Cas9 knockout2**4**  Supplementary Data 4
Genes (954): AADAC, AADACL2, ABCB1, ABCB4, ABHD17A, ABR, ACD, ACOT7, ACSL4, ACTN1, ACTR3B, ACVR2A, ADA, ADAM22, ADAMTSL5, ADARB2, ADAT3, ADGRD2, ADGRF1, ADGRF5, ADIRF, ADPRHL1, ADSS1, AGPAT2, AGPAT4, AGR2, AGR3, AGRP, AGXT2, AHR, AIMP1, AIRE, AKT1, ALDOC, ALG13, ALS2CL, ALYREF, AMDHD1, AMMECR1, AMN, ANAPC11, ANK3, ANKDD1A, ANKMY2, ANKRD37, ANKRD66, ANTKMT, APBA1, APC, APOLD1, APRT, ARAP1, ARHGAP8, ARHGDIA, ARHGEF38, ARL16, ARSI, ASCL2, ASPSCR1, ASTN1, ATAD1, ATG16L2, ATG4A, ATP11A, ATP4B, ATP6V0D1, ATP6V1A, ATP8B1, ATP8B3, BAG5, BCL7C, BHLHA9, BHLHE40, BMPR1A, BPTF, BRINP2, BSG, BTBD2, BUB3, BZW2, C11orf21, C16orf86, C17orf58, C1orf74, C2CD4C, CA11, CACNA1C, CACNA2D1, CAMK1G, CAMK2A, CAPN15, CAPN6, CARMIL2, CARS1, CBY2, CCDC110, CCDC12, CCDC137, CCDC188, CCDC38, CCDC57, CCDC7, CCDC78, CCER1, CCL24, CCL26, CCN5, CCN6, CCND2, CCSER1, CD7, CD74, CDC34, CDC42BPB, CDH26, CDK1, CDK12, CDKAL1, CDKN1C, CDKN2B, CDT1, CDX1, CEBPA, CEBPG, CENPX, CEP83, CETN1, CETN2, CFAP119, CFAP410, CFAP96, CFAP97, CH25H, CHD2, CHODL, CHRDL1, CHST8, CHTF18, CIAO2B, CIAO3, CILP, CIMAP1D, CKB, CLDN2, CLEC14A, CLIC4, CLPX, CLUL1, COA8, COL4A5, COL4A6, COL6A2, COLEC12, CPB2, CPXM1, CRADD, CRIPTO, CRYL1, CSAG1, CSF1R, CSF3, CSMD1, CSNK1D, CSNK1G2, CSPG4, CSTF2T, CTCF, CTF1, CTU2, CUEDC1, CUL4A, CXXC1, CYBC1, CYP39A1, CYP4V2, CYTH2, DBF4, DBP, DCTPP1, DCUN1D2, DCX, DCXR, DDX42, DDX47, DENND5B, DEPP1, DGCR6, DGCR6L, DGCR8, DIP2C, DIPK1B, DMRT2, DMRTA1, DMTN, DNAAF6, DNAH2, DNAI7, DNAL1, DNMT3L, DOC2B, DOCK2, DPP6, DUS1L, DYNLL2, EEF1A2, EEF2, EFNB3, EGFL7, EHD4, EIF5, EIF6, ELAC1, ENKD1, ENOSF1, ENPP6, EPHA5, EPRS1, EPX, EPYC, ERBB2, ERFE, ERICH6B, ESD, ESPN, ESPNL, ETFRF1, EXOC3L4, F10, F11, F7, FAAP100, FAM149A, FAM174B, FAM217B, FAM229B, FAM53A, FASN, FBRS, FBXL16, FCHSD2, FECH, FGD6, FGF17, FGF22, FGF23, FGFR1, FGFR3, FHIP2B, FHIT, FNDC11, FOXA1, FOXC1, FOXI1, FOXK2, FOXN1, FOXP2, FPGT, FRMPD3, FSCN2, FSTL3, FTCD, FUT2, FYN, G0S2, GALNS, GALNT9, GARS1, GART, GAS6, GCGR, GEMIN4, GFOD2, GGACT, GJA3, GJB2, GJB6, GLOD4, GMDS, GMEB2, GNG13, GNG5B, GPALPP1, GPATCH1, GPR12, GPR153, GPR85, GPRC5A, GPRC5D, GPS1, GRB7, GRK1, GRM3, GRTP1, GSDMA, GSDMB, GSDMD, GSTCD, GTF2F2, GTF2IRD1, GTF2IRD2, GTF2IRD2B, GTPBP4, GUCY2F, GZMM, HABP2, HAGHL, HAL, HCN2, HELT, HELZ2, HES2, HES3, HES5, HEXD, HGF, HGS, HIP1, HMGXB3, HNF4A, HR, HS1BP3, HSD11B1, HSD11B2, HTR2A, ICMT, ICOSLG, IDI1, IDI2, IFIT1, IFIT1B, IFIT2, IFIT3, IFIT5, IFT20, IFT88, IGF2, IKZF3, IL7R, ILKAP, IMMP2L, IMP3, INF2, INPP5E, INS, INS-IGF2, INSYN2B, INTS12, IRAG2, IRF6, ITGAL, ITGB1, ITPR1, IZUMO4, JMJD8, KBTBD13, KCNE5, KCNK1, KCNK15, KCNQ2, KCTD19, KCTD4, KDM6B, KERA, KLC1, KLF5, KLHL30, KLKB1, KLLN, KPNA2, KPNB1, KRAS, LAMA4, LAMB3, LAMP1, LARP4B, LCN10, LCP1, LETM1, LETM2, LGI3, LHFPL1, LHX2, LIAT1, LIPA, LIPJ, LMF1, LMNTD1, LMTK3, LPIN2, LPO, LPP, LRCH1, LRP10, LRP2BP, LRP3, LRRC36, LRRC3C, LRRC45, LRRC53, LRRC63, LRRIQ3, LSS, LUM, MACROD2, MADCAM1, MAFA, MAFG, MAGEA1, MAGEA12, MAGEA3, MAMSTR, MAN2C1, MAP3K21, MAP3K4, MAPK4, MARK3, MBD3, MBD5, MBNL1, MCF2L, MCRIP1, MCRIP2, ME2, MED11, MEP1A, METAP2, METRN, METTL26, MEX3C, MEX3D, MICALL2, MID2, MIDEAS, MIEN1, MIER2, MIPOL1, MISP, MKNK2, MKS1, MMEL1, MMP14, MMRN2, MOB3A, MORC4, MORN1, MRGPRG, MRM3, MRO, MROH6, MRPL12, MRPL52, MRPS23, MSLN, MTFMT, MYADML2, MYC, MYL12A, MYL3, MYOM1, MYT1L, NAA38, NAALADL2, NAPRT, NARF, NARS1, NBEAL2, NCBP2L, NCF1, NCOR2, NDUFA12, NEIL1, NEK6, NEUROD2, NHLRC4, NKD2, NOL11, NOL9, NOP2, NOTCH1, NOTUM, NPB, NPLOC4, NPM2, NPNT, NR2C1, NR5A1, NRP1, NRXN2, NSD2, NSDHL, NTN4, NTN5, NTPCR, NUFIP1, NUP62CL, NXN, NXT2, OGFOD3, ONECUT2, ONECUT3, OR10A5, OR10A7, OR10D3, OR10G2, OR10H3, OR10J1, OR10S1, OR10Z1, OR11A1, OR11H1, OR13C4, OR13J1, OR1A1, OR1L1, OR1L6, OR1N2, OR1S2, OR2A12, OR2A14, OR2AJ1, OR2AT4, OR2B2, OR2B6, OR2H1, OR2K2, OR2L2, OR2L3, OR2L5, OR2M2, OR2T3, OR2T34, OR2T6, OR2W1, OR2Z1, OR3A1, OR4A47, OR4C13, OR4C46, OR4D1, OR4D10, OR4D2, OR4F6, OR4K14, OR4K17, OR4K2, OR4P4, OR4Q3, OR4X2, OR51A2, OR51B6, OR51L1, OR52B4, OR52E4, OR52E6, OR52H1, OR52I2, OR52K1, OR52N2, OR5AC2, OR5AK2, OR5AP2, OR5D16, OR5D18, OR5H15, OR5M8, OR5P3, OR6B1, OR6C65, OR6C68, OR6C75, OR6M1, OR6Y1, OR7C1, OR7C2, OR7E24, OR7G3, OR8B8, OR8D1, OR8D4, OR8G5, OR8H3, OR8K1, OR9G1, OR9I1, ORC4, ORMDL3, OSBPL5, OSBPL8, OXA1L, OXLD1, P4HB, PABPC1L, PACRG, PAK3, PALM, PANK1, PANK4, PAPPA2, PAPSS2, PARD3, PARD6A, PARP16, PCCA, PCID2, PCLO, PCNX2, PCSK4, PCYT2, PDCD7, PDE2A, PDE4D, PDE6G, PDGFRB, PDLIM3, PEPD, PEX10, PFKL, PFKP, PGAP3, PHACTR3, PHF21B, PHKG2, PIBF1, PIEZO1, PIF1, PIGQ, PIGS, PITPNC1, PITRM1, PKIG, PLA2G4A, PLA2G4D, PLA2G4E, PLA2G4F, PLA2G7, PLCB1, PLCB4, PLCH2, PLCL1, PLEKHG5, PLEKHO2, PLK1, PLK4, PLK5, PLXNC1, PNMA1, PNMA3, PNMA5, PNMT, POLA2, POLDIP2, POLRMT, POU5F1B, PPDPF, PPIF, PPP1R1B, PPP1R27, PPP1R3A, PPP1R3D, PRKG1, PRKN, PRLR, PRND, PRNP, PRODH, PROZ, PRPS1, PRR14, PRR35, PRR5, PRR5-ARHGAP8, PRSS57, PRTG, PRXL2B, PSMB7, PSMC2, PSMD10, PSMD3, PTEN, PTGS2, PTH1R, PTK6, PTPN9, PTPRD, PTPRG, PUM2, PXDN, PYCR1, PYGM, RAB11FIP3, RAB40C, RAC3, RAD51B, RAMP1, RANBP1, RANBP10, RASA3, RASAL2, RASGRP2, RASL12, RASSF2, RASSF4, RBFOX1, RBM23, RBM41, RBPMS2, RCAN2, REEP4, REEP6, REM2, RER1, RFC2, RFLNB, RFNG, RFPL4B, RGMA, RHBDL1, RHOB, RHOT2, RHPN2, RIMS4, RIPK2, RIPOR1, RIPPLY1, RNF126, RNF40, RNLS, RPH3AL, RPL18, RPS14, RPS6KA4, RPUSD1, RTEL1, RTL4, RTL9, RTN4R, RUBCNL, RUNDC3B, RUNX3, SACK1E, SAMTOR, SARM1, SATB2, SCAMP4, SCARB1, SCARF2, SCLY, SEC16A, SEC16B, SECTM1, SEMA3A, SEMA3D, SEMA3E, SEPHS2, SEPTIN1, SERINC3, SERTAD4, SETD2, SF1, SF3B3, SFTPC, SHC2, SIAH3, SIN3A, SINHCAF, SIRT7, SIVA1, SKA1, SLBP, SLC12A7, SLC13A2, SLC16A12, SLC16A3, SLC22A11, SLC22A12, SLC23A2, SLC25A27, SLC25A4, SLC25A40, SLC39A11, SLC46A1, SLC51B, SLC6A18, SLC6A19, SLC6A7, SLC7A10, SLC7A7, SLC9D1, SLIT3, SMAD4, SMARCA2, SMIM30, SNCG, SNRPF, SNTG2, SNUPN, SNX25, SNX33, SOCS2, SORBS2, SOX4, SOX9, SPACA4, SPACA7, SPATC1L, SPDL1, SPEF2, SPG21, SPHK2, SPMAP2, SRCAP, SRI, SRMS, SRP19, SRRM1, SRSF1, SSTR1, ST8SIA3, STARD10, STARD3, STEAP1, STEAP4, STMN3, STOX2, STUB1, SUCNR1, SULT2B1, SUMF1, SYCP2, SYT14, TACC1, TACC3, TANGO2, TBCK, TCAP, TCF3, TCF7L2, TCOF1, TDRD6, TEAD4, TECRL, TERT, TEX13B, TEX19, TEX47, TFDP1, TGFBR2, TH, THADA, THOC1, TIGAR, TIMM22, TLCD3A, TLR3, TMCC3, TMEM129, TMEM164, TMEM168, TMEM18, TMEM255B, TMEM72, TMEM88, TMEM97, TMIE, TMPRSS15, TMTC4, TNFAIP1, TNFAIP2, TNFRSF14, TNFRSF21, TNFRSF25, TNFRSF6B, TNNI3K, TP53, TPGS1, TPO, TPPP3, TRAF3, TRAF3IP2, TRAF3IP3, TRAPPC11, TRMT2A, TRMT61A, TRPC5, TRPM2, TSC22D3, TSNAXIP1, TSPAN13, TSPAN32, TSPAN9, TTC27, TTC6, TTPAL, TUBE1, TUBGCP3, TYMS, UBAP1L, UBE2F, UBE3B, UFSP2, UNC119, UNCX, USP12, USP14, USP44, UTP25, UTS2R, VEZF1, VEZT, VMA12, VPS39, VPS53, VSIG1, VTN, VWA5A, WASF3, WDR24, WDR37, WDR43, WDR70, WDR88, WDR90, WFIKKN1, WRAP53, WWOX, XPO1, YARS1, YES1, YWHAB, ZC3H13, ZC3H3, ZCCHC24, ZDHHC1, ZDHHC8, ZFP36L1, ZFP36L2, ZIC2, ZMIZ1, ZMYM2, ZMYM5, ZNF185, ZNF22, ZNF275, ZNF48, ZNF629, ZNF688, ZNF689, ZNF74, ZNF764, ZNF768, ZNF771, ZNF785, ZNF804B, ZPBP2

Column: 41467_2018_6132_MOESM11_ESM.xlsx-Somatic_mutations_in_234_MSS_CR-Gene_refGene; 41467_2018_6132_MOESM11_ESM.xlsx-Somatic_mutations_in_234_MSS_CR-Gene_ensGene
Caption: Supplementary Data 9
Genes (73): AAR2, AKT1, AMER1, APC, ARID1A, ARMC12, ARSI, ATM, AXIN1, AXIN2, BCL9L, BRAF, BRD7, CACNA1E, CHUK, CNGA4, CSF3R, CTNNB1, CUX1, DUSP26, EIF3E, EP300, ERBB2, ERBB3, FBXW7, FRAT1, GNAS, GRIN2A, KLF5, KRAS, LOXHD1, MAD2L1, MAP2K1, MAP2K4, MDM2, MLH1, MMP27, MSH2, MSH6, NRAS, OBSCN, PCBP1, PCDH10, PCDHA1, PCDHA2, PCDHA3, PCDHA4, PCDHA5, PCDHGA1, PCDHGA2, PDX1, PIK3CA, PIK3R1, PMS1, PMS2, POLE, PRKAG1, PTEN, PTPRK, RAD21, RSPO3, SBK1, SMAD2, SMAD3, SMAD4, SOX9, TCF7L2, TGFBR2, TP53, UBR5, VTI1A, WDCP, ZBTB12

Column: 41467_2018_6132_MOESM4_ESM.xlsx-Curation_citations-Gene
Caption: and indels in the presumed AI target gene is given for the subset of **2**  Supplementary Data 2
Genes (38): ACVR2A, APC, BMPR1A, BPTF, CCND2, CDKN2B, CDX1, CTCF, DGCR8, ERBB2, FGFR1, FGFR3, FOXA1, G0S2, GPRC5A, HNF4A, IGF2, ITGB1, KLF5, KRAS, MAP3K21, MYC, NCOR2, NOTCH1, PDGFRB, PRKN, PTEN, RHOB, RUNX3, SATB2, SMAD4, SMARCA2, SOX9, TCF7L2, TLR3, TNFAIP2, TP53, USP12
